Paper: PMC7857729 (part 1 of 3)
Gene lists read by software from the paper's tables and supplementary files (Rummagene). Names were converted to human gene symbols, whatever the organism studied; row order is not kept.

Column: elife-64940-supp2.xlsx-Sheet1-gene
Caption: only; or proteins using a fold-change threshold. We detected a set of 671 DEPs (**Supplementary file 2**)  Differentially expressed proteins (DEPs) among pairs of sample groups within the 33 young static spatial disc profiles
Genes (91): A1BG, ADD3, ADH1B, AKR1B1, AKR1C3, ALDH1A1, AMBP, APOA4, APOBEC2, APOC1, APOC3, ATP6V1E1, BLVRB, C1QB, C4A, C4BPA, C8A, C8G, C9, CA1, CA2, CCL18, CD5L, CDSN, CHD9, CKMT2, CLSTN2, CMPK1, COL4A2, CRIP2, CRP, CTSB, CTSG, CYFIP1, DDAH2, DPP4, DSP, EIF5, ENO3, EPHX1, F11, F2, FBLN1, FLNA, GC, H3-3A, HNRNPA1, HRG, HSPD1, HYAL1, IDH2, IGFBP6, ITIH1, KNG1, LAMA2, LAMB1, LOC102724197, LRG1, MAMDC2, MECP2, MPO, MYH11, MYL12A, MYL6B, MYOC, NID1, NT5E, ORM2, PHB2, PLEC, PLG, PLIN4, PROS1, PRPH, RPL11, RPS2, S100A9, SDHA, SERPINA7, SOD2, SPTAN1, TAGLN2, TIMP3, TPM2, TPM3, TPR, TTR, TUFM, VAPA, VTN, XYLT1

Column: elife-64940-supp2.xlsx-Sheet2-gene
Genes (24): ALDH2, APEX1, APOA2, C1QBP, CD47, GLOD4, GPX1, HEBP2, HHIP, HNRNPH3, LTBP1, MACROH2A1, MFAP4, NAGK, NAP1L1, NFIC, OLFML1, PARVA, PRKAR1A, PURA, S100A6, SRSF7, TNMD, XRCC5

Column: elife-64940-supp2.xlsx-Sheet3-gene
Genes (153): ACTG1, ACTN1, ACTN4, AHNAK, ALB, ALDOA, ANOS1, ANXA1, ANXA2, ANXA4, ANXA5, ANXA6, AOC2, APOA1, APOD, ARF1, ARF4, ATP5F1B, ATRN, AZGP1, BGN, C1S, CALM3, CALR, CAP1, CCDC80, CD109, CFB, CFL1, CHRD, CHRDL2, CILP, CILP2, CLEC3B, CLIC1, CLSTN1, COL11A1, COL11A2, COL12A1, COL14A1, COL1A1, COL3A1, COL5A1, COL5A2, COL6A1, COL6A2, COL6A3, COMP, CP, CPQ, CSPG4, CTSD, CXCL12, DCN, DKK3, DPYSL3, EDIL3, EMILIN1, FBN1, FGA, FGB, FGG, FMOD, FRZB, GALNT2, GAPDH, GDI2, GNAI2, GSTP1, H2AC20, H2BC13, H4C1, HBA1, HBB, HNRNPA2B1, HPX, HSP90AA1, HSP90B1, HSPA1B, HSPA8, HSPB1, IGFBP7, IL17B, INHBA, IQGAP1, ISLR, ITIH2, KRT19, KRT8, LAMA4, LAMB2, LAMC1, LMNA, LOX, LPL, MATN3, MELTF, MFGE8, MSN, MXRA5, MYH9, NUCB1, NUCLEOLIN, OAF, OGN, ORM1, PCOLCE, PCOLCE2, PDGFRL, PDIA3, PDIA6, PFN1, PKM, PLOD1, PLS3, PPIA, PRDX2, PRELP, PXYLP1, QSOX1, RNASE4, RPS27A, RPS3, RPS8, SEMA3C, SERPINA5, SERPINC1, SERPINE2, SERPINF1, SERPING1, SERPINH1, SLIT3, SLPI, SMOC1, SMOC2, SND1, SOD1, SRPX2, TGFBI, THBS1, THBS2, THBS4, TIMP1, TNFRSF11B, TUBA1B, UBA1, VCL, VCP, VIT, VWA1, YWHAE, YWHAQ, YWHAZ

Column: elife-64940-supp2.xlsx-Sheet4-gene
Genes (80): A1BG, ADD3, ADH1B, AK2, AKR1C3, ALDH1A1, AMBP, APOBEC2, APOC1, APOC3, APOL1, ATP5F1B, ATP6V1E1, C1QB, C4A, C8A, C9, CA1, CA2, CALR, CAP1, CD5L, CHD9, CKMT2, CRIP2, CTSG, DPYSL3, EFHD2, EIF5, EPHX1, FGA, GC, GPLD1, H2AC20, HBG1, HNRNPA1, HNRNPA3, HNRNPC, HNRNPL, HRG, HRNR, HSPD1, HYAL1, IDH2, INHBA, KNG1, LAMA2, LAMA4, LAMB1, LOC102724197, LRG1, MAMDC2, MOXD1, MYH11, MYH9, MYL12A, MYOC, ORM1, ORM2, PLG, PLIN4, PRPH, RPL11, RPL18, RPS2, S100A9, SAA4, SDHA, SERPINA4, SERPINC1, SLIT3, SOD2, SPTAN1, TAGLN2, TPM4, TTR, TUFM, TXNRD1, VAPA, VTN

Column: elife-64940-supp2.xlsx-Sheet5-gene
Genes (10): AHSG, BLVRB, COL4A2, H2AZ2, MECP2, MFAP4, OLFML1, OLFML3, PDCD6, PLIN3

Column: elife-64940-supp2.xlsx-Sheet6-gene
Genes (94): AHNAK, ANOS1, ANXA1, ANXA2, ANXA4, ANXA5, ANXA6, AOC2, APOA1, APOD, ASPN, BGN, C1S, CD109, CFB, CILP, CILP2, CLEC3B, CLSTN1, COL11A1, COL11A2, COL1A1, COL5A1, COL5A2, COL6A1, COL6A2, COL6A3, COMP, CP, CSPG4, CST3, CXCL12, DCN, EDIL3, EFEMP1, EMILIN1, FGB, FGG, FMOD, FN1, FRZB, GAPDH, GNAI2, GSTP1, H2BC13, H4C1, HBA1, HNRNPA2B1, HNRNPK, HPX, HSP90AA1, IL17B, ISLR, ITIH1, ITIH2, ITIH5, KRT19, KRT8, LAMB2, LAMC1, LMNA, LUM, MATN2, MATN3, MELTF, MMP3, MSN, NID1, OGN, PCOLCE2, PKM, PPIA, PRDX2, PRELP, PYGL, QSOX1, RCN3, RPS8, S100A4, SEMA3C, SERPINA5, SERPINE2, SERPINF1, SERPING1, SMOC2, SOD1, SPARC, SRPX2, THBS1, THBS4, TNFRSF11B, VCP, VIT, YWHAZ

Column: elife-64940-supp2.xlsx-Sheet7-gene
Genes (52): A1BG, AKR1B1, AMBP, BLVRB, C8G, C9, CCL21, CDSN, CFL2, CHD9, CMPK1, COL4A2, CRP, CYFIP1, DDAH2, DSP, EFHD2, F11, F2, FBLN1, H1-10, HMGB1, HPX, HRNR, IGFBP6, ITIH1, LAMA4, LAMB1, LAMB2, LAMC1, LCP1, MECP2, MOXD1, MYH9, MYL12A, MYL3, MYOC, PHB2, PLG, PLS3, PON1, PVR, SAA4, SERPINA7, SERPINC1, SERPIND1, SERPINF1, SERPINH1, STIP1, TPR, TXNRD1, VTN

Column: elife-64940-supp2.xlsx-Sheet8-gene
Genes (5): DDOST, HSPA9, ORM2, RPLP0, SYNM

Column: elife-64940-supp2.xlsx-Sheet9-gene
Genes (58): A1BG, ADD3, AKR1C3, APOL1, ATP6V1E1, BASP1, BLVRB, C1RL, CAPZB, CASQ1, CAT, CFHR1, CMPK1, COPA, CTSG, DCTN1, DPYD, EEA1, EIF5, FABP5, GC, HBG1, HMGB1, HNRNPL, HUWE1, ITIH3, KLKB1, KRT9, LDB3, LRG1, LTF, MPO, MYBPC1, MYH1, MYH7, MYL1, MYL3, MYOZ1, NES, ORM2, PAPOLA, PDLIM5, POFUT2, PON1, PSMA2, RPS2, SERPINA10, SERPINC1, SLC25A4, SLC4A1, SSBP1, TMOD4, TNNC2, TPM1, TPT1, TTR, UQCRC1, VAPA

Column: elife-64940-supp2.xlsx-Sheet10-gene
Genes (55): A1BG, ACTN2, ACTN3, ALDH1A1, AOC3, APOC3, APOL1, C1RL, CA1, CAT, CFHR5, CKM, COL4A1, CRP, EEA1, ENO3, F12, HBG1, HPR, HYAL1, ITIH3, KRT5, KRT6C, LTBP1, LTF, MARCKS, MB, MFAP4, MGAT1, MPO, MYH2, MYL1, MYL11, MYL12A, MYLK, MYOC, PAPPA, PDLIM5, PON1, POSTN, PRPH, S100A8, S100A9, SAA4, SERPINA7, SERPINB1, SERPINC1, SIL1, SPTB, TNFAIP6, TPM1, TPM3, TPM4, TTR, TUBB

Column: elife-64940-supp2.xlsx-Sheet11-gene
Genes (5): GDF5, OLFML2A, PREP, VEGFA, ZG16

Column: elife-64940-supp2.xlsx-Sheet12-gene
Genes (49): ADD3, APOC3, ATP5PO, CAPN13, CKMT2, CMPK1, COPA, DDX39B, EFHD2, EPHX1, FABP4, FIBIN, GNA11, HNRNPL, HOXD1, HPR, HRNR, IGL, ITIH2, KRT2, KRT5, KRT6C, KRT9, LASP1, LCP1, LOC102724197, LRG1, LTBP1, MFAP4, MMP2, MPZ, MYL12A, MYLK, NIBAN2, PAPOLA, PAPPA, PDGFD, PHB2, PRPH, PSMA2, S100A8, SERPINA10, SF3B3, SNX2, SSBP1, TPT1, TUBB, VEGFA, ZNF282

Column: elife-64940-supp2.xlsx-Sheet14-gene
Genes (44): A1BG, ACTN3, AKR1C3, ALDH1A1, AOC3, APOL1, ATP6V1E1, BLVRB, C1RL, CAT, CFHR5, CRP, CTSG, EEA1, EIF5, HBG1, HUWE1, HYAL1, ITIH3, KRT6C, LRG1, LTBP1, LTF, MARCKS, MGAT1, MPO, MYH1, MYH2, MYL1, MYL11, MYL12A, MYL3, PAPPA, PDLIM5, PON1, S100A8, SAA4, SERPINA7, SERPINC1, SLC4A1, TMOD4, TPM1, TTR, VAPA

Column: elife-64940-supp2.xlsx-Sheet15-gene
Genes (63): ADH1B, AGL, AOC3, APOB, APOE, ARPC5, BLVRB, C1QB, C1QC, C5, C7, C8B, CA3, CASQ1, CKM, CKMT2, CMPK1, CNN1, CRLF1, CRP, DEFA3, DES, DPP4, DSG1, ENO3, F12, F13B, FGA, FGB, FGG, HMCN1, HOXD1, HPR, HRNR, ITIH1, ITIH6, KLKB1, LOC102724197, LRG1, LTF, MB, MPO, MYBPC1, MYH1, MYH2, MYH7, MYL11, MYLK, MYOC, ORM1, PLG, PYGM, S100A8, SERPINA10, SLC1A5, TFG, TMOD4, TNFAIP6, TNNT3, TPM1, UBXN10, VTN, ZG16

Column: elife-64940-supp2.xlsx-Sheet16-gene
Genes (6): ACAA2, GRHPR, MAP4, RPS25, SOST, SSBP1

Column: elife-64940-supp2.xlsx-Sheet17-gene
Genes (34): A1BG, ACO2, ANXA11, APOL1, ATP6V1E1, BCAM, CFHR1, COPA, CYB5R3, DARS1, DPYD, EEA1, FSCN1, HUWE1, IDH2, ITIH3, LBP, LRG1, MGAT1, MYLK, ORM2, PAPPA, PLG, RPS16, S100A9, SEMA3A, SERPINF2, TNFAIP6, TNNC1, TNNI1, TNNT1, TPM1, VEGFA, WDR1

Column: elife-64940-supp2.xlsx-Sheet19-gene
Genes (145): A1BG, ACO2, ACTN1, AHNAK, AKR1B1, ALB, ALDH1A1, AOC2, APOA1, APOA4, APOB, APOD, APOE, APOH, ATP5F1A, ATP5F1B, AZGP1, BLVRB, C1QC, C4BPA, C5, C8A, C8B, C8G, C9, CA1, CA2, CA3, CALR, CAP1, CAPZA2, CAT, CCL21, CFL1, CFL2, CHD9, CHRDL2, CKM, CMPK1, CNMD, COL12A1, COL14A1, COL1A1, COL4A2, CRP, CTSB, DAG1, DDAH2, DES, DKK3, DPP4, DPYSL3, DSP, ENO3, ENPP2, F11, F2, FBLN1, FGA, FGB, FGG, FLNA, GC, GOT1, H1-10, H3-3A, HBD, HDGF, HMGB1, HNRNPA1, HP, HPR, HPX, HRG, HRNR, HSPB1, IGFBP6, IGL, IL17B, INHBA, ITIH1, ITIH2, KRT19, KRT6C, KRT8, LAMA2, LAMA4, LAMB1, LAMC1, LASP1, LBP, LOC102724197, MATN3, MDH2, MECP2, MPO, MXRA5, MYH11, MYH9, MYL11, MYL12A, MYL2, MYL3, MYL6, MYL6B, MYOC, NID1, NSFL1C, ORM1, PAICS, PFN1, PHB2, PLEC, PLG, PLS3, PON1, PVR, PYGM, QSOX1, RPS11, RYR1, SCUBE1, SERPINA5, SERPINA7, SERPINC1, SERPIND1, SERPINF1, SERPINH1, SLIT3, SPTAN1, TF, TIMP3, TNFRSF11B, TNNT3, TPM1, TPM2, TPM3, TTR, TUBB, UTRN, VCL, VCP, VEGFA, VTN, XYLT1

Column: elife-64940-supp2.xlsx-Sheet20-gene
Genes (64): AARS1, ACAA2, AKAP12, AKR1C1, ALDH2, ANGPTL7, APCS, APEX1, APOA2, APOC3, ATP5PD, BMP3, CD47, CLSTN2, CRIP2, CSTB, DDOST, DHX9, DLST, EEF1B2, GPD1, GPX1, HEBP2, HHIP, HNRNPH1, HNRNPH3, HNRNPR, HSPA9, HSPD1, ITIH3, KCTD12, KNG1, LRG1, LTBP1, MFAP4, MTHFD1, NAGK, NAP1L1, OLFML1, ORM2, PARVA, PGD, PPP2R1A, PRKAR1A, PRPH, PURA, RAB23, RPLP0, RPLP1, RPS13, RPS2, S100A8, SBSPON, SEPTIN11, SNX3, SRSF7, SSBP1, SYNM, THY1, TNMD, TXNL1, UQCRC1, USP5, XRCC5

Column: elife-64940-supp2.xlsx-Sheet21-gene
Genes (88): A1BG, ADD3, ADH1B, AK2, AKR1A1, AKR1C3, ALDH1A1, AMBP, APCS, APOBEC2, APOC1, APOL1, ATP6V1E1, AZGP1, C4A, C4BPA, C8A, C8G, C9, CA1, CA2, CALR, CAP1, CD5L, CHD9, CHRDL2, CKMT2, CLIC1, CLSTN2, CRIP2, CRISPLD1, CRLF1, CTSG, DPYSL2, DPYSL3, DSC3, EIF5, ENO3, F2, FLNA, G6PD, GC, GPLD1, H2AC20, H3-3A, HBG1, HNRNPA1, HNRNPA3, HNRNPC, HNRNPL, HRG, HRNR, HYAL1, IDH2, KRT5, LAMA2, LAMB1, LOC102724197, LRG1, MAMDC2, MYH11, MYL6B, MYOC, NID1, NT5E, NUCLEOLIN, ORM2, PGD, PLEC, PLG, PLIN4, PROS1, RPL11, RPL18, RPS2, S100A9, SDHA, SERPINH1, SOD2, SPTBN1, TAGLN2, TIMP3, TPM2, TPM3, TPM4, TTR, TUFM, VTN

Column: elife-64940-supp2.xlsx-Sheet22-gene
Genes (68): AHSG, AKR1B1, AKR1C1, ALDH2, APEX1, APOA2, APOM, ATP2B4, BLVRB, C1QBP, CALD1, CCN6, CD47, CD59, COL4A2, DDAH2, DDX17, EEF1B2, EIF2S1, GLOD4, GPX1, H2AZ2, HEBP2, HHIP, HNRNPH3, HSPA4, HSPD1, IGFBP6, LTBP1, MACROH2A1, MECP2, MFAP4, MYL12A, NAGK, NAP1L1, NFIC, NSFL1C, OLFML1, OLFML3, PARVA, PCBP1, PDCD6, PGLS, PLIN3, PPP2R1A, PRKAR1A, PURA, RAP1B, RBMX, RPL12, RPL6, RPL9, RPS12, RPS21, S100A6, SEPTIN11, SEPTIN7, SERPINA4, SERPINB1, SH3BGRL, SH3BGRL3, SRSF7, STIP1, TNMD, TPT1, USP14, USP5, XRCC5

Column: elife-64940-supp2.xlsx-Sheet23-gene
Genes (139): ACTG1, ACTN1, AHNAK, ALB, ALDOA, ANOS1, ANXA1, ANXA2, ANXA4, ANXA5, ANXA6, AOC2, APOA1, APOD, ARF1, ATP5F1B, ATRN, BGN, C1S, CALM3, CCDC80, CD109, CFB, CFL1, CHADL, CHRD, CILP, CILP2, CLEC3B, CLSTN1, COL11A1, COL11A2, COL12A1, COL14A1, COL1A1, COL3A1, COL5A1, COL5A2, COL6A1, COL6A2, COL6A3, COMP, CP, CSPG4, CXCL12, DCN, DKK3, DNAJC3, EDIL3, EFEMP1, EMILIN1, FBN1, FGA, FGB, FGG, FMOD, FRZB, GAPDH, GNAI2, GSTP1, H2BC13, H4C1, HBA1, HBB, HNRNPA2B1, HNRNPK, HPX, HSP90AA1, HSP90B1, HSPA1B, HSPA8, HSPB1, IL17B, INHBA, IQGAP1, ISLR, ITIH1, ITIH2, KRT19, KRT8, LAMA4, LAMB2, LAMC1, LMNA, LOX, LPL, MATN3, MELTF, MFGE8, MSN, MXRA5, MYH9, NUCB1, OAF, OGN, ORM1, PCOLCE2, PDGFRL, PDIA3, PKM, PLOD1, PLS3, PPIA, PRDX2, PRELP, PXYLP1, QSOX1, RCN3, RNASE4, S100A4, SEMA3C, SERPINA5, SERPINC1, SERPINE2, SERPINF1, SERPING1, SLIT3, SLPI, SMOC1, SMOC2, SOD1, SPARC, SPTAN1, SRPX2, THBS1, THBS2, THBS4, TIMP1, TNFRSF11B, TUBA1B, UBA1, VCL, VCP, VIT, VWA1, XYLT1, YWHAE, YWHAQ, YWHAZ

Column: elife-64940-supp2.xlsx-Sheet24-gene
Genes (163): A1BG, ACO2, ADD3, ADH1B, AK1, AK2, AKR1C3, ALB, ALDH1A1, ALDOA, AMBP, ANXA11, AOC3, APCS, APOA1, APOB, APOBEC2, APOC1, APOD, APOL1, ATP5F1A, ATP5F1B, AZGP1, BCAN, C1S, C4A, C4BPA, C5, C8A, C8G, C9, CA1, CA2, CA3, CALR, CAP1, CAT, CD5L, CFD, CFHR1, CHD9, CHRDL2, CKM, CLIC1, CLSTN1, COL12A1, COL14A1, COL5A2, CP, CRIP2, CYTL1, DDX39B, DES, DKK3, DPP4, DPYSL3, EFEMP1, EIF5, ENO3, ENPP2, F2, FGA, FGB, FGG, FLNA, FRZB, FSTL1, GC, GPI, H2AC20, H2BC13, H3-3A, HBA1, HBD, HBG1, HEXA, HMCN1, HMGB1, HNRNPA1, HNRNPK, HPR, HPX, HRG, HSPB1, IGFBP5, IL17B, INHBA, ITIH1, ITIH2, ITIH3, KLKB1, KRT19, KRT5, KRT8, LAMA2, LAMA4, LAMB1, LBP, LMNB2, LRG1, MAMDC2, MATN3, MB, MELTF, MGAT1, MPO, MXRA5, MYH11, MYH7, MYL1, MYL11, MYL6B, MYOC, NID1, NNMT, NUCLEOLIN, OAF, ORM1, ORM2, PFN1, PGAM2, PGD, PLEC, PLG, PLTP, PRG4, PXYLP1, QSOX1, RPL18, RPN2, RPS2, SCUBE1, SDHA, SELENOP, SEMA3C, SERPINA5, SERPINC1, SERPINE2, SERPINF1, SERPING1, SERPINH1, SLIT3, SND1, SPTAN1, SPTBN1, TF, TIMP3, TNFRSF11B, TNNC2, TNNI1, TNNT3, TPM1, TPM2, TPM3, TPM4, TTR, TUFM, VCP, VEGFA, VIT, VTN, XRCC6, XYLT1

Column: elife-64940-supp2.xlsx-Sheet25-gene
Genes (100): AARS1, ACLY, AHSG, AKAP12, AKR1B1, AKR1C1, ALDH2, ANGPTL5, AP1B1, APEX1, APOA2, ATP2B4, ATP5PD, BLVRB, BMP3, CALD1, CAND1, CD47, CD55, CD59, CDC42, CKMT2, CLSTN2, COL4A2, DDAH2, DDX17, DHX9, DKK1, DLST, EEF1B2, EIF2S1, FBLN5, GPD1, GPX1, GRHPR, GRN, H1-10, H2AZ2, HEBP2, HHIP, HNRNPA3, HNRNPC, HNRNPD, HNRNPH3, HNRNPL, HNRNPR, HSPA4, HSPD1, IGFBP6, KERA, KNG1, LCP1, LTBP1, MAP4, MECP2, MFAP4, MTHFD1, MYL12A, NAGK, NAP1L1, NSFL1C, OLFML1, OLFML3, PARVA, PCBP1, PDCD6, PGLS, PLIN3, PPP2R1A, PRKAR1A, PURA, RAB23, RAB5C, RPL12, RPL6, RPLP1, RPS12, RPS13, RPS21, RRAS, S100A6, S100A8, SBSPON, SEPTIN11, SEPTIN7, SERPINB1, SH3BGRL, SRI, SRSF7, SSBP1, STIP1, SUB1, TNMD, TPD52L2, TPT1, TUBB, TXNL1, USP14, USP5, XRCC5

Column: elife-64940-supp2.xlsx-Sheet26-gene
Genes (26): AHNAK, ANXA4, ANXA6, AOC2, CD109, COL1A1, COL5A1, COL6A1, COL6A2, COL6A3, CSPG4, CXCL12, EDIL3, FMOD, LAMB2, LAMC1, LMNA, MATN2, MYH9, PLS3, PPIA, PRELP, SMOC1, THBS1, THBS4, YWHAZ

Column: elife-64940-supp2.xlsx-Sheet27-gene
Genes (138): A1BG, ACLY, ACTN1, AHNAK, AKR1A1, ALB, AMBP, ANP32A, AOC2, APOA1, ATP2A1, ATP5F1B, ATP6V1E1, BCAM, C8A, C8G, C9, CA1, CA2, CALR, CAP1, CAPZA2, CASQ1, CD55, CDH1, CHADL, CHPF, CHRDL2, CKMT2, CLSTN2, COL12A1, COL14A1, COL1A1, COL3A1, COPA, CRLF1, CSPG4, CTSD, CYB5R3, DBNL, DKK3, DPYSL2, DPYSL3, DSC3, ECRG4, EEA1, F13A1, FBLN1, FGA, FGB, FGG, FSCN1, GALNT2, GC, GDI2, GNAI2, GSTP1, GTF3C4, H2AC20, HBA1, HBB, HNRNPA1, HNRNPA3, HNRNPC, HNRNPL, HNRNPM, HPX, HRG, IDH2, INHBA, IQGAP1, ISLR, ITIH1, ITIH2, JCHAIN, KERA, KLKB1, KRT19, KRT5, KRT8, LAMA4, LAMB1, LAMB2, LAMC1, LMNA, LTF, MAMDC2, MATN3, MFGE8, MVP, MYH11, MYH9, MYL6B, MYOC, NID1, NUCLEOLIN, ORM1, PGLYRP2, PHPT1, PIGR, PLEC, PLIN4, PLS3, PRDX2, PROS1, RAB1A, RPL11, RPS16, RRBP1, S100A4, S100A9, SELENBP1, SEMA3A, SERPINC1, SERPINF1, SERPINF2, SERPINH1, SFPQ, SLIT3, SLPI, SOD2, SPTAN1, TAGLN, TAGLN2, THBS1, THBS2, THBS4, TIMP3, TNFRSF11B, TNNC1, TNNI1, TPM1, TTR, VAT1, VCL, VCP, VTN, YWHAQ

Column: elife-64940-supp2.xlsx-Sheet28-gene
Genes (102): ACTR2, ACTR3, AHSG, AKR1C1, ANXA7, APOBEC2, APOM, APRT, ARPC4, BLVRB, C1QBP, C1QTNF5, CALD1, CCL18, CCN6, CD81, CHD9, CHID1, CNDP2, COL4A2, CRIP2, CRISPLD1, DDX17, DNASE1L3, EEF1B2, EEF1D, EIF2S1, EIF4A1, FABP4, FCN3, GBE1, GLOD4, GLUD1, GNLY, H1-5, H2AZ2, HBG1, HEBP2, HEXB, HHIP, HNRNPH1, HP1BP3, IGF2, IGFBP6, ILF3, KCTD12, LTA4H, MACROH2A1, MECP2, MFAP4, MYL12A, NAGK, NFIC, NSFL1C, OLFML1, OLFML3, PAPOLA, PARVA, PCBP1, PDCD6, PLIN3, PNP, PRKAR1A, PURA, RAB11B, RAP1B, RBMX, RCN2, RPL12, RPL18, RPL27, RPL6, RPL9, RPN2, RPS2, RPS21, RPS28, RPS3A, RPS4X, RPS5, RSU1, S100A6, S100B, SAA1, SDCBP, SEPTIN11, SEPTIN7, SERPINA4, SERPINB1, SERPINB6, SH3BGRL3, SKP1, SLC1A4, SLC44A2, SSB, SSR4, SYNCRIP, THY1, TNNI2, TPM4, TSN, TUBB2A

Column: elife-64940-supp2.xlsx-Sheet29-gene
Genes (25): ANXA2, ANXA4, ANXA6, APOD, BGN, C1S, CD109, COL11A1, COL5A1, COL6A1, COL6A2, COL6A3, EDIL3, H2BC13, IL17B, OGN, PDGFRL, PRELP, QSOX1, SEMA3C, SERPINA5, SERPINE2, SERPING1, XYLT1, YWHAZ

Column: elife-64940-supp2.xlsx-Sheet30-gene
Genes (25): APCS, B4GAT1, C8B, CAV1, CD5L, CDC42, DCD, DDX39B, DPYSL3, GLO1, HRG, HUWE1, ITGAV, ITIH4, MPZ, PGD, PON1, PRPH, RDX, RPN2, RRBP1, SERPINF2, SLC2A1, TTR, VPS35

Column: elife-64940-supp2.xlsx-Sheet31-gene
Genes (6): CCT8, EEF1B2, HSPA4, HSPD1, RAB5C, SERPIND1

Column: elife-64940-supp2.xlsx-Sheet32-gene
Genes (101): A1BG, ACTN1, AKR1B1, AOC2, APOA4, APOC1, APOD, ATP5F1B, AZGP1, BLVRB, C4BPA, C8A, C8G, C9, CA1, CA2, CALR, CANX, CAP1, CAPZA2, CDSN, CFL2, CHD9, CHRD, CLSTN2, CMPK1, COL1A1, COL4A2, CRP, CTSB, CYFIP1, DDAH2, DKK3, DPP4, DPYSL3, DSP, ENO3, F11, F2, FGA, FGB, FGG, FLNA, GC, H1-10, H3-3A, HBD, HMGB1, HNRNPA1, HPX, HRG, IGFBP6, IGL, ITIH1, ITIH2, ITM2B, KERA, KRT19, KRT8, LAMA2, LAMA4, LAMB1, LAMC1, LCP1, LOC102724197, MATN3, MDH2, MECP2, MFGE8, MPO, MYH11, MYH9, MYL12A, MYL3, MYL6B, MYOC, NID1, NT5E, PHB2, PLEC, PLG, PLS3, PON1, PVR, RNASE6, SERPINA7, SERPINC1, SERPIND1, SERPINF1, SERPINH1, SLIT3, SPTAN1, TAGLN2, TPM1, TPM3, TPR, TTR, UTRN, VCL, VCP, VEGFA

Column: elife-64940-supp2.xlsx-Sheet33-gene
Genes (53): AKR1C1, ALDH2, APCS, APEX1, APOA2, APOBEC2, APOC3, C1QBP, CD47, CRIP2, CSTB, DDOST, DEK, EEF1B2, GLOD4, GPX1, HEBP2, HHIP, HNRNPH1, HNRNPH3, HNRNPR, HSPA9, HSPD1, KCTD12, KNG1, LRG1, LTBP1, MACROH2A1, MFAP4, NAGK, NAP1L1, NFIC, OLFML1, ORM2, PARVA, PGD, PNP, PPP2R1A, PRKAR1A, PURA, RBMX, RPLP0, RPS13, RPS2, SBSPON, SEPTIN11, SNX3, SRSF7, SYNM, THY1, TNMD, USP5, XRCC5

Column: elife-64940-supp2.xlsx-Sheet34-gene
Genes (39): AHNAK, ALB, AMBP, ANXA5, APOA1, C1S, CHRDL2, COL11A1, COL12A1, COL14A1, COL5A1, CTSD, CXCL12, EDIL3, FBLN1, FBN1, GSTP1, H2BC13, IL17B, INHBA, LAMB2, LMNA, MXRA5, ORM1, PDGFC, PDGFRL, QSOX1, RNASE4, SERPINA5, SERPINE2, SMOC1, SOD1, THBS1, THBS2, THBS3, THBS4, TNFRSF11B, VIT, VTN

Column: elife-64940-supp2.xlsx-Sheet35-gene
Genes (115): A1BG, ACTN1, ADH1B, AFM, AHNAK, ALB, AMBP, AOC2, APOA1, APOA4, APOC3, ARHGDIA, ARPC2, ASPN, ATP5F1A, ATP5F1B, BCAN, C1QB, C5, C7, C8A, C8B, C9, CA1, CA2, CALR, CAP1, CCL18, CD109, CFL1, CHRDL2, CLSTN1, CLSTN2, COL14A1, COL1A1, COL6A1, COL6A2, CTSF, DCN, DKK3, DPP4, ENO3, ENPP2, EPHX1, F13A1, F2, FGA, FGB, FGG, FMOD, FSTL1, GSTP1, H2AC20, H4C1, HBA1, HBB, HNRNPD, HPX, HRG, HRNR, HSPB1, HSPD1, ITIH1, ITIH2, ITIH4, KLKB1, KNG1, KRT19, KRT8, LAMA4, LAMB1, LAMC1, LMNA, LMNB2, MATN3, MDK, MYH11, MYH9, MYL11, MYL12A, NES, NPM1, NUCLEOLIN, OGN, ORM1, ORM2, PGLYRP2, PLTP, PPP1R7, PRDX5, PRELP, PROS1, PRPH, QSOX1, RPS4X, RSU1, S100A9, SEMA3C, SERPINA4, SERPINC1, SLC2A1, SLIT3, SOD2, SPTAN1, THBS2, THBS4, TIMP3, TPM1, TPM2, TPM3, TTR, TUBB, VAPA, VCP, VTN

Column: elife-64940-supp2.xlsx-Sheet36-gene
Genes (124): ACLY, ACTR2, ACTR3, AHCY, AHSG, AKR1B1, ALDH1A1, ALDH2, ANP32A, APEX1, APOA2, APOBEC2, APOM, ARHGDIB, ATP2B4, ATP6AP2, BLVRB, C1QBP, C8G, CCN6, CCT3, CCT8, CD47, CD59, CHD9, COL4A2, CRIP2, CSRP1, CSTB, DDAH2, DDB1, DEK, ECRG4, EIF4A1, EIF5A, EPB41L2, F5, FABP4, FBLN5, GALNT5, GC, GLOD4, GPX1, GSTM2, GSTM3, H2AZ2, HBG1, HEBP2, HEXB, HHIP, HMGB1, HNRNPA1, HNRNPA3, HNRNPC, HNRNPH1, HNRNPH3, HNRNPR, HNRNPU, HP1BP3, IGFBP6, ILF3, KCTD12, KERA, LAMA2, LBP, LCP1, LRG1, LTBP1, MACROH2A1, MECP2, METRNL, MFAP4, MYOC, NAGK, NAP1L1, NEO1, NFIC, NNMT, NUCB2, OLFML1, OLFML2A, OLFML3, PARVA, PDCD6, PFKL, PFKM, PGLS, PGM2, PLIN3, PNP, PPP2CB, PRKAR1A, PURA, RAB2A, RAP1B, RCN2, RPL12, RPL17, RPL18, RPL6, RPLP0, RPS2, RPS3A, S100A6, SAA1, SBSPON, SERPINB6, SERPIND1, SFPQ, SH3BGRL3, SLC1A4, SRSF1, SRSF7, SSB, SYNCRIP, TAGLN2, THY1, TNMD, TPD52L2, TPT1, TSN, TWF2, XRCC5, XRCC6

Column: elife-64940-supp2.xlsx-Sheet37-gene
Genes (44): ANOS1, APOD, ARF4, ATP1A1, BGN, C1S, CFB, CILP2, COL12A1, COL5A1, CP, CSPG4, CXCL12, DAG1, FBN1, GAPDH, GBE1, GNAI2, H2BC13, HNRNPA2B1, IL17B, INHBA, LAMB2, LECT2, MATN2, MELTF, MSN, MXRA5, MYL6, NID1, PDGFRL, PGAM2, PLS3, RCN3, RPS8, SERPINA5, SERPINE2, SERPINF1, SERPING1, SRPX2, THBS1, TIMP1, TNFRSF11B, VIT

Column: elife-64940-supp2.xlsx-Sheet38-gene
Genes (55): A1BG, ACTN2, AKAP12, AOC3, APMAP, APOBEC2, AQP1, BASP1, BMP1, BPGM, C1QC, C8A, CFHR1, CRISPLD1, EEA1, F11, F13B, F2, HEXB, HLA-DRB1, ITIH4, KNG1, KRT5, LBP, LCP1, LOC102724197, LRG1, LTF, MFAP2, MGAT1, MPO, MYBPC1, MYH1, MYH7, MYL1, MYL2, MYL3, NDNF, OLFML1, PAICS, PHB2, PLG, PON1, PTGDS, PVR, RPS2, S100A8, S100B, SERPINA7, SERPINC1, SHBG, TNNC1, TNNI1, TUFM, TXNRD1

Column: elife-64940-supp2.xlsx-Sheet39-gene
Genes (6): ATP5F1D, CCT4, FERMT2, RSU1, SLC25A4, UTRN

Column: elife-64940-supp2.xlsx-Sheet40-gene
Genes (69): A1BG, ACTN2, ACTN3, AHSG, AKAP12, AOC3, APMAP, APOA1, APOB, APOBEC2, APOL1, AQP1, BASP1, BMP1, BPGM, C4BPA, C7, C8A, C8B, CASQ1, CFHR1, CFI, CRISPLD1, DPP7, DPYSL3, EEA1, F13B, F2, FGB, FGG, GC, HBG1, HEXB, HLA-DRB1, ITIH4, KNG1, KRT5, KRT8, LASP1, LBP, LCP1, LRG1, LTF, MGAT1, MMP2, MYBPC1, MYH1, MYH11, MYH2, MYH7, MYL1, MYL3, NDNF, NID1, OLFML1, PHB2, PLG, POFUT2, PON1, PTGDS, RPS2, S100A8, S100B, SERPINA4, SERPINF2, SHBG, TNNC1, TPM3, TUFM

Column: elife-64940-supp2.xlsx-Sheet41-gene
Genes (5): ATP5F1D, DNAJB11, RSU1, TNNT1, UTRN

Column: elife-64940-supp2.xlsx-Sheet42-gene
Genes (31): AGL, AMBP, APOC1, C1QB, C1QC, CDSN, CTSG, CYFIP1, DEFA3, DSG1, F12, F13B, G6PD, GPLD1, HOXD1, HPR, HUWE1, HYAL1, IDH2, LTF, MPO, MYLK, PAPPA, S100A8, SAA4, SERPINA10, TFG, TMOD4, TNFAIP6, TPR, UBXN10

Column: elife-64940-supp2.xlsx-Sheet43-gene
Genes (48): A1BG, ACAT1, ACTN1, AMBP, ATP6V1E1, BASP1, C1RL, CFD, CHI3L2, COPA, CPB2, CTSB, DAG1, DBNL, ECRG4, EEA1, F12, FABP5, FBLN2, FGB, FGG, FLNA, HNRNPL, IGFALS, IGLL5, ITIH3, KERA, KLKB1, KRT5, LRG1, LTF, MAMDC2, MFAP4, MYH11, MYH9, MYL6B, MYOC, NIBAN2, OLFML1, PHPT1, PLTP, PTGDS, RPL11, SERPINF2, SHMT2, TAGLN2, TNNC1, VEGFA

Column: elife-64940-supp2.xlsx-Sheet44-gene
Genes (5): FERMT2, GOT2, LOXL4, NAPA, TNFAIP6

Column: elife-64940-supp2.xlsx-Sheet45-gene
Genes (41): A1BG, AGL, APOC1, ARPC5, BLVRB, C1QB, C1QC, CFHR1, CMPK1, CRP, CTSG, DEFA3, DSG1, F12, F13B, G6PD, GBA1, GPLD1, HOXD1, HPR, HRNR, HUWE1, HYAL1, IDH2, LOC102724197, LTF, MGAT1, MPO, MYL6B, MYLK, PAPPA, S100A8, SERPINA10, SLC1A5, TFG, TMOD4, TNFAIP6, TNNI1, TNNT1, TNNT3, UBXN10

Column: elife-64940-supp4.xlsx-Sheet1-gene
Caption: between the young and aged samples under a defined scheme (Figure 5—figure supplement 1A; **Supplementary file 4**)  Differentially expressed proteins (DEPs) between young and aged sample groups of static spatial proteomes
Genes (79): A1BG, AHSG, AMBP, ANOS1, APCS, APOA2, APOC1, APOC2, APOC3, APOM, B4GAT1, BPIFB1, C1QBP, C8G, CAPN1, CCT6A, CD14, CD5L, CFHR1, COL9A1, COL9A3, CPB2, CRLF1, CRP, CYRIB, DDB1, EPYC, ETFB, F12, FAM162A, FHL3, GPLD1, HRAS, HUWE1, IGFALS, ITIH3, JCHAIN, KLKB1, KNG1, LANCL1, LBP, LGALS3BP, LMAN2, LRG1, MANF, MRC1, MT2A, MYH1, NAMPT, ORM2, PADI2, PGLYRP2, PHPT1, PMM2, PODN, PON1, PRKDC, PROZ, RNASET2, ROCK1, RPS2, SAA4, SDHA, SELP, SEMA3A, SEPTIN11, SERPINA10, SERPINA4, SERPINA6, SLIT3, SPAG9, STXBP1, TCAP, TNFAIP6, TNMD, TNNI2, TPP1, VIT, XIRP1

Column: elife-64940-supp4.xlsx-Sheet3-gene
Genes (166): A2M, ABI3BP, ACAN, AFM, ALB, ANG, ANGPTL2, ANXA1, ANXA2, ANXA4, ANXA5, APOA1, APOA4, APOB, APOE, APOH, ATRN, AZGP1, BGN, C2, C3, C4B, C4BPA, C5, C6, C7, C8A, C8B, C9, CALU, CAPS, CAVIN1, CCL18, CD109, CD9, CFB, CFH, CFI, CHAD, CHRDL2, CILP2, CKB, CKM, CLEC3A, CLSTN1, CLU, CNMD, COL11A1, COL11A2, COL12A1, COL14A1, COL15A1, COL1A2, COL2A1, COL3A1, COL5A1, COL5A2, COL6A1, COL6A2, COL6A3, COL8A1, CTSD, CYTL1, DSC3, ECM1, ECM2, EHD2, EMILIN1, EMILIN3, ENPP2, F13A1, F2, FBN1, FGA, FGB, FGFBP2, FGG, FLT1, FMOD, FN1, FNDC1, FRZB, FTL, GC, GNAS, GNB1, GPC1, HAPLN1, HAPLN3, HHIPL2, HP, HPX, HRG, HSPG2, HTRA1, IGFBP7, IGL, IGLL5, IL17B, ITGAV, ITIH1, ITIH2, ITIH4, ITIH5, KRT14, KRT19, KRT8, LAMA5, LDHA, LECT2, LGALS3, LOX, LOXL2, LOXL3, LTBP4, LYZ, MATN2, MATN3, MELTF, MMP2, NID2, ORM1, PCOLCE, PFKP, PGAM1, PGM1, PKM, PLG, POSTN, PRDX1, PRG4, PYGB, RBP4, RCN1, RCN3, RNASE4, S100A1, SCUBE1, SERPINA1, SERPINA3, SERPINA5, SERPINC1, SERPIND1, SERPINF1, SERPINF2, SLPI, SPARC, SPP1, SSC5D, TF, TGFBI, THBS3, TIMP3, TNC, TNXB, TPI1, TTR, TUBA1B, UGP2, VASN, VCAN, VIM, VTN, VWA1, XYLT1, YWHAE

Column: elife-64940-supp4.xlsx-Sheet4-gene
Genes (133): A1BG, A2M, AGL, AK3, AKAP12, ANPEP, AOC2, APOA1, APOA2, APOB, APOC4, BASP1, BCAM, C1QBP, C2, C4BPA, C5, C7, C8A, C8B, C8G, CAPN1, CAST, CAT, CCT6A, CD163, CFH, CFI, CHAD, CKM, CKMT2, CLEC3A, COL11A1, COL14A1, COL2A1, COL9A1, CPB2, CPN2, CRLF1, CYRIB, DMD, ECM1, EEF1A2, EIF2S1, EMILIN3, ENPP2, EPHX1, ERAP1, ETFB, F12, F2, FABP4, FAM162A, FGA, FGB, FGG, FLNB, GC, H3-3A, HABP2, HHIPL2, HLA-DRA, HP, HPX, HRG, IGFALS, IGLL5, ITGAV, ITIH1, ITIH2, ITIH3, KERA, KLHL41, KNG1, KRT5, KRT6C, LAMB2, LANCL1, LBP, LECT2, LMAN1, LMAN2, LMNB1, LOXL2, LRG1, MATN3, MYBPC2, MYH4, MYOF, MYOM1, MYOM3, NAMPT, NES, OGDH, ORM1, ORM2, PADI2, PDHA1, PGLYRP2, PHPT1, PIGR, PLTP, PODN, PON1, ROCK1, ROCK2, S100A9, SAA4, SBSPON, SDHA, SEPTIN11, SERPINA10, SERPINA4, SERPINA7, SERPINC1, SERPIND1, SERPINF2, SPON1, SRL, STIP1, STXBP1, TCAP, TIMP3, TMOD4, TNMD, TNNI2, TNXB, TPSAB1, TTR, UBXN10, UQCRC1, VIT, XIRP1

Column: elife-64940-supp4.xlsx-Sheet5-gene
Genes (16): ANOS1, ATP6V1A, BMP1, GDF10, HARS1, NTN1, PPT1, RNASE2, S100A6, SCUBE3, SPP2, SULF2, TMEM198, TPP1, UNC80, VDAC2

Column: elife-64940-supp4.xlsx-Sheet6-gene
Genes (35): ABI3BP, AHSG, ANXA1, ANXA4, ANXA5, APCS, APOA4, APOE, APOH, BGN, C6, C9, COL11A2, COL15A1, COL1A1, COL1A2, COL5A2, COL6A1, COL6A2, COL6A3, CTSD, F13A1, FBN1, HAPLN3, HSPG2, IL17B, ITIH4, LOX, MMP2, PLG, POSTN, SPARC, VCAN, VTN, VWA1

Column: elife-64940-supp4.xlsx-Sheet7-gene
Genes (105): A1BG, ADD3, AHSG, AKR1C1, AKR1C3, ALDOC, AMBP, ANOS1, ANP32A, APCS, APOC1, APOC2, APOC3, APOM, ARHGDIB, BPIFB1, BTD, C1QB, C4A, C4BPA, C8A, C8G, CA3, CASQ1, CCT4, CD14, CD5L, CFHR1, CFI, COL8A1, COL9A1, COL9A3, CPB2, CRLF1, CRP, DSP, ENO3, EPYC, F11, F12, GC, GPLD1, H1-5, HK1, HNRNPU, HPR, HRG, HUWE1, HYAL1, IGFALS, IGFBP6, ITGAV, ITIH1, ITIH3, JCHAIN, KLKB1, KNG1, LBP, LCP1, LGALS3BP, LPL, LRG1, MB, MDH2, MECP2, MMP2, MRC1, MST1, MYH2, MYL11, MYL2, MYL3, MYOZ1, NIBAN2, ORM2, PAPOLA, PDLIM5, PGLYRP2, PHB1, PON1, RPL11, RPS11, RPS19, SAA4, SEMA3A, SERPINA10, SERPINA4, SERPINA6, SERPINA7, SERPIND1, SERPINF2, SHBG, SLC25A4, SLIT3, SRPX, SYNCRIP, TNFAIP6, TNNC1, TNNC2, TNNT1, TNNT3, TPM1, TTR, VIT, VTN

Column: elife-64940-supp4.xlsx-Sheet8-gene
Genes (22): ANPEP, APOA2, ARID1A, BMP3, C1QA, CFHR2, CFP, CLSTN2, DEFA3, F13B, F9, FAP, GALNT16, HABP2, HGFAC, HOXD1, IL1RAP, LTBP1, MASP2, MFAP4, PTGDS, UBXN10

Column: elife-64940-supp4.xlsx-Sheet9-gene
Genes (207): A2M, ABI3BP, ACAN, ACTA2, ACTN1, AFM, AGT, AHNAK, ALB, ALDOA, ANG, ANGPTL2, ANXA1, ANXA2, ANXA4, ANXA5, ANXA6, APOA1, APOA4, APOB, APOD, APOE, APOH, ASPN, ATP5F1A, ATRN, AZGP1, BGN, C2, C3, C4B, C5, C6, C7, C8B, C9, CALM3, CALU, CAPS, CAVIN1, CCDC80, CCL18, CD109, CDH1, CFB, CFD, CFH, CHAD, CHADL, CHRDL2, CHST14, CKB, CKM, CLEC11A, CLEC3A, CLEC3B, CLSTN1, CLU, CNMD, COL11A1, COL11A2, COL12A1, COL14A1, COL15A1, COL1A2, COL2A1, COL3A1, COL5A1, COL5A2, COL6A1, COL6A2, COL6A3, CRYAB, CSPG4, CTSD, CXCL12, CYTL1, DKK3, DPYSL2, DSC3, DSTN, ECM1, ECM2, EDIL3, EEF1A1, EHD2, EMILIN1, EMILIN3, ENO1, ENPP2, F13A1, F2, FABP3, FBN1, FGA, FGB, FGFBP2, FGG, FHL1, FN1, FNDC1, FRZB, GAPDH, GNB1, H1-2, HAPLN1, HAPLN3, HHIPL2, HNRNPA2B1, HP, HPX, HSP90AA1, HSPA1B, HSPA5, HSPA8, HSPG2, HTRA1, HTRA3, IGFBP7, IGL, IGLL5, IL17B, IQGAP1, ITIH2, ITIH4, ITIH5, KRT14, KRT19, KRT8, LAMA5, LDHA, LECT2, LGALS3, LMNA, LOX, LOXL2, LTBP4, LYZ, MATN2, MATN3, MDH1, MELTF, MXRA5, MYH1, MYL1, NID2, ORM1, P4HA1, PCOLCE, PCOLCE2, PDGFRL, PEBP1, PFKP, PGAM1, PGK1, PGM1, PKM, PLG, POSTN, PPIA, PPIB, PRDX1, PRDX6, PRG4, PXYLP1, PYGB, PYGM, QSOX1, RBP4, RCN1, RCN3, RNASE3, RNASE4, RPS27A, S100A1, SCUBE1, SERPINA1, SERPINA3, SERPINA5, SERPINC1, SERPINE1, SERPINF1, SLPI, SMOC2, SOD1, SPP1, SSC5D, TF, TGFBI, THBS3, THBS4, TIMP1, TIMP3, TKT, TNC, TNFRSF11B, TNXB, TPI1, TUBA1B, TUBB4B, UGP2, VASN, VCAN, VIM, XYLT1, YWHAE, YWHAZ

Column: elife-64940-supp4.xlsx-Sheet10-gene
Genes (222): A1BG, A2M, ACADVL, ACTN1, ACTN4, AFM, AGT, AHNAK, AKR1A1, ALB, AMBP, ANG, ANXA1, ANXA2, ANXA4, APCS, APOA1, APOA4, APOB, APOC3, APOE, APOH, ATP1A1, ATP5F1A, AZGP1, BCAN, BTD, C1QB, C2, C3, C4B, C4BPA, C5, C6, C7, C8A, C8B, C9, CA2, CA3, CALU, CAPZA1, CAPZA2, CAVIN1, CD109, CD5L, CD9, CDC42, CFH, CFHR1, CFI, CHAD, CHI3L1, CHI3L2, CHRDL2, CKM, CLEC3A, CNMD, COL11A1, COL11A2, COL12A1, COL14A1, COL15A1, COL1A2, COL2A1, COL3A1, COL5A1, COL5A2, COL6A1, COL6A2, COL6A3, COL8A1, COL9A1, CPB2, CRISPLD1, CRLF1, CRYAB, DES, DPYSL2, DPYSL3, DSTN, ECM1, EEF1A1, EHD2, EMILIN3, ENPP2, EPYC, F12, F13A1, F2, FABP3, FBLN2, FBN1, FCN3, FGA, FGB, FGG, FLNA, FNDC1, FRZB, FSCN1, GNAS, GOT1, H1-2, H6PD, HAPLN3, HHIPL2, HP, HPX, HRG, HSPA1B, HSPD1, HTRA1, IDH1, IDH2, IGFALS, IGFBP7, IGL, IGLL5, IL17B, IQGAP1, ITGB1, ITIH1, ITIH2, ITIH3, ITIH4, KLKB1, KNG1, KRT1, KRT10, KRT14, KRT19, KRT5, KRT8, KRT9, LECT2, LGALS1, LGALS3, LGALS3BP, LMNA, LOX, MATN2, MATN3, MB, MDH1, MMP2, MRC2, MYBPC1, MYH1, MYH10, MYH2, MYH4, MYH9, MYL1, NID2, ORM1, ORM2, PFKP, PGAM1, PGLYRP2, PLEC, PLG, PLS3, PON1, POSTN, PRG4, PSMA7, PTN, PYGM, RAC1, RACK1, RAN, RCN1, RNASE1, RNASE3, RNH1, RPN2, RRBP1, S100A10, S100A9, SCUBE1, SEMA3A, SERPINA1, SERPINA3, SERPINA4, SERPINA6, SERPINC1, SERPINF1, SERPINF2, SERPINH1, SIL1, SLIT3, SLPI, SOD1, SSC5D, STIP1, TAGLN, TF, THBS3, TNC, TNFAIP6, TNFRSF11B, TNNC2, TNNT1, TNNT3, TNXB, TPI1, TPM1, TPM2, TPM3, TTR, TUBA1B, TUBB, TUBB4B, TXN, UBA1, UGP2, VCAN, VIM, VIT, VTN, YWHAG
